Paper: PMC10135897
Source: Rummagene, which extracts columns of genes from supplementary tables. Genes are given as human symbols even where the study used another organism, and not in the table's order.

Column: biology-12-00493.nxml--Gene
Caption: cancer coding circRNAs we evidenced above. Interestingly, 24 circRNAs associated with prognosis in CN-AML (**Table 2**)  Coding circRNAs associated with prognosis in CN-AMLABHD2ANKRD12 *ARAP2 *CLNS1ACPSF6CSNK1G3FBXW7HIPK3 *KLHL8MGANCOA2 *OMA1PCMTD1PDE3BRELL1RNF13 *RNF220RSRC1SATB1 *SHOC2SLC38A1SLC8A1 *XPO1 *ZBTB44
Genes (16): KLHL8 CSNK1G3 SHOC2 CPSF6 OMA1 PDE3B RSRC1 RNF220 SLC38A1 MGA FBXW7 CLNS1A RELL1 ZBTB44 ABHD2 PCMTD1
